Paper: PMC5434185
Gene lists read by software from the paper's tables and supplementary files (Rummagene). Names were converted to human gene symbols, whatever the organism studied; row order is not kept.

Column: BRB3-7-e00680-s001.docx-0-ADCY5
Caption: A panel of 40 PD related genes including Parkin was designed (Table **S1**)  Click here for additional data file
Genes (5): SLC2A1, GCH1, THAP1, PARK7, PRKN

Column: BRB3-7-e00680-s001.docx-0-ADH1C
Caption: A panel of 40 PD related genes including Parkin was designed (Table **S1**)  Click here for additional data file
Genes (5): DNAJC6, GIGYF2, TOR1A, PINK1, SNCA

Column: BRB3-7-e00680-s001.docx-0-ANO3
Caption: A panel of 40 PD related genes including Parkin was designed (Table **S1**)  Click here for additional data file
Genes (5): SPR, PLA2G6, GNAL, DRD2, TUBB4A

Column: BRB3-7-e00680-s001.docx-0-ATP6AP2
Caption: A panel of 40 PD related genes including Parkin was designed (Table **S1**)  Click here for additional data file
Genes (5): VPS35, TAF1, LRRK2, FA2H, PRRT2
